Source: Rummagene, which extracts columns of genes from supplementary tables. Genes are given as human symbols even where the study used another organism, and not in the table's order.

Genes (669): AAK1, ABCA12, ABCA7, ABR, ACAD10, ACAN, ACBD3, ACVR2A, ADAD1, ADAM10, ADAM22, ADCK5, ADCY7, ADGRA3, ADGRB1, ADGRB3, ADGRL2, ADGRL3, ADORA1, AFG2A, AGAP1, AGL, AGPS, AIFM3, AJAP1, AKAP13, ALKBH7, AMPH, ANAPC4, ANGPTL4, ANK1, ANK2, ANKRD60, ANKS1B, ANO3, ANP32A, ANXA2, AOAH, AOPEP, APBB2, APH1B, ARCN1, ARHGAP23, ARHGAP26, ARHGAP39, ARHGEF3, ARHGEF4, ARID1B, ARID4A, ARMC8, ARPC2, ASAP1, ASB9, ASCC2, ASTN2, ASXL2, ATAD2B, ATF6, ATG2B, ATG7, ATP10A, ATP6V1B2, ATXN7, AUTS2, B3GNT3, B9D1, BAHCC1, BARX2, BCKDHB, BIN3, BLOC1S6, BNC2, BRINP3, BRIP1, BTG4, BTRC, BUB3, C2CD5, CA14, CABLES1, CACNA2D3, CACNB2, CACNB4, CACNG2, CACNG4, CADM2, CADPS, CALY, CAMK2A, CAPZB, CASTOR1, CCDC126, CCDC149, CCDC158, CCDC159, CCDC191, CCDC192, CCDC33, CCDC40, CCDC50, CCDC82, CCDC91, CD247, CDC14A, CDH10, CDH26, CDH4, CDH7, CDK13, CDK14, CDK19, CELF4, CENPN, CEP112, CEP120, CERKL, CFAP47, CFAP77, CFTR, CHD5, CHD7, CHN2, CHRM3, CIT, CLN5, CLPP, CLTC, CLYBL, CMTR1, CNBD1, CNOT2, CNTLN, CNTN4, CNTNAP2, COL5A2, COMMD10, COP1, COPE, CPED1, CPNE2, CPNE5, CREBBP, CRTC1, CRY1, CRYL1, CS, CSMD1, CSMD3, CSPP1, CTCFL, CTNNA3, CTNND2, CUL3, CUX1, CWC27, DAB1, DAB2IP, DACH1, DAD1, DCAF11, DCC, DCLK2, DCUN1D1, DDAH1, DDR2, DDX46, DENND6A, DIAPH3, DIDO1, DIP2C, DLEC1, DLG2, DLGAP1, DLST, DMD, DMGDH, DNAH9, DNAI3, DNAJC13, DNASE1L3, DNER, DNM1, DOCK10, DOCK2, DOCK5, DOK6, DOP1A, DOP1B, DPH6, DPP6, DPYD, DST, DTNBP1, DYNC2LI1, DYRK1A, EDIL3, EEPD1, EFNA5, EGFR, EGR1, EIF2AK3, ELK3, ELL, ELMO1, ELP4, ENAH, ENOX1, ENTR1, EPB41L1, EPB41L4B, EPB41L5, EPDR1, EPHA4, EPHA6, EPHB1, EPHB2, ERBB4, ERC2, ERG, ESR1, ESRRG, EVPL, EXD3, EXOC3L2, EXT2, EYA4, EZH2, F5, FADS6, FAM107A, FAP, FAT3, FBRS, FBXL17, FBXL20, FBXO30, FBXO32, FBXO36, FBXO46, FCHSD1, FER1L6, FGF14, FGGY, FHIT, FHOD3, FILIP1, FMN2, FOLR1, FOXN3, FOXP1, FREM2, FRMD4B, FRMPD2, FRS3, FSTL5, G3BP1, GAB1, GABRA2, GALK2, GALNS, GALNT10, GAPVD1, GCH1, GK5, GLP2R, GMDS, GNA13, GNB1L, GOLGA4, GPC1, GPC5, GPR6, GPSM1, GRAMD1B, GRB10, GRID1, GRID2, GRIK2, GRIN2A, GRIN2B, GRIP1, GRK4, GRM5, GRM7, GRP, GSE1, GSTO1, HACL2, HCN4, HEPHL1, HEXB, HIP1R, HIVEP1, HIVEP2, HMCN1, HMGCLL1, HMOX1, HOMER1, HPCAL4, HS6ST3, HTR7, IER5, IGFLR1, INTS12, INVS, IPO11, IPO8, IQCM, IRF2, ITFG1, ITGA9, ITPKB, JAKMIP3, JAZF1, KANSL1L, KCNA3, KCNAB2, KCNC4, KCND2, KCNIP4, KCNN1, KHDRBS1, KHSRP, KIAA0825, KIAA1217, KIF17, KIF20B, KIRREL3, KLHL1, KLHL29, L1CAM, L1TD1, L3MBTL4, LAMA3, LATS2, LCORL, LDLRAD3, LEKR1, LGI2, LIFR, LIN28A, LIPH, LMTK2, LRCH1, LRCOL1, LRIT1, LRP1B, LRRC1, LRRC42, LRRC71, LRRC8C, LRRFIP2, LRRIQ1, LURAP1, LYPD6B, LZTR1, MACROD2, MAGI1, MAGI2, MAML2, MAN2C1, MAOA, MAPK14, MAPKBP1, MAST3, MAST4, MATR3, MC2R, MDH1B, MEP1A, MGMT, MICALL2, MID1, MINDY4, MIPOL1, MLLT1, MMP16, MREG, MTAP, MTMR12, MTOR, MYH10, MYO18B, MYO19, NAA50, NAB2, NABP2, NALF1, NBEA, NBEAL2, NCAM1, NCAPG, NCKAP1, NCOA2, NDRG3, NDST4, NEGR1, NEK6, NEURL1B, NF2, NFIA, NFIB, NGFR, NIBAN3, NIPBL, NKAIN1, NKD1, NKX2-4, NLGN1, NME7, NME8, NOL10, NOS1, NOX3, NPAS2, NPAS3, NPFF, NPHP4, NRIP1, NSD3, NUDCD3, NUDT8, OCA2, OGFOD3, OSBP2, OSBPL1A, OTUD4, OXR1, OXSR1, PACRG, PAG1, PANX1, PAPPA2, PCCA, PCDH15, PCID2, PDE10A, PDE9A, PDGFA, PDHX, PDSS2, PDXK, PDZRN3, PGAP2, PHF2, PHOSPHO1, PIAS1, PIAS4, PIGL, PIK3C3, PIK3R2, PIP5KL1, PITPNM2, PKNOX1, PLCB1, PLCG2, PLCH2, PLD5, PLEKHA2, PLXDC2, PLXNA4, PMEPA1, PNISR, PNPLA6, POGLUT2, POGZ, PPARGC1A, PPIL6, PPM1H, PPP1R16A, PPP2R1B, PPP2R5C, PPP3CC, PPP6C, PREX2, PRKAG2, PRKCA, PRKD3, PRKX, PSD2, PSMD14, PSMD5, PTCD3, PTH2R, PTPRQ, PTPRT, PUM1, R3HDM2, RAB12, RABL6, RAD21, RAD51B, RALA, RALGAPA2, RALGPS1, RASA1, RASAL2, RASAL3, RBFOX1, RBM20, RBM47, RBMS1, RBPJ, RCBTB1, REPS2, RERE, RFX2, RFX6, RHPN2, RIMS1, RIMS2, RIT2, RNF113A, RNF14, ROBO1, RPN2, RPTOR, RRAGC, RSF1, RSPRY1, RXRA, RYR2, SAMD3, SAMD8, SBF2, SCAF4, SCRG1, SDK1, SEL1L3, SEMA6A, SEMA7A, SEPTIN4, SERINC5, SETD1B, SFI1, SGCD, SH2D3A, SH3D19, SH3KBP1, SH3RF1, SH3RF3, SHC4, SHISA6, SHISA7, SIL1, SIPA1L2, SKAP1, SLC1A6, SLC24A4, SLC25A20, SLC44A3, SLC4A10, SLC4A5, SLC5A1, SLC6A6, SLC9A7, SLIT3, SMAD3, SMARCAD1, SMC4, SMOC2, SMYD2, SND1, SNTB1, SNTG1, SNTG2, SNX18, SNX29, SORBS1, SPAG16, SPECC1, SPOCK3, SPTA1, SRP14, SRRD, SRRM4, ST7, STAM2, STARD13, STK3, STK38L, STK39, STMN2, STPG2, STX17, STX8, SUGCT, SUGP1, SUPT3H, SYT14, TAB2, TAF4B, TAOK3, TBL1XR1, TCF7L2, TCN2, TECPR1, TECRL, TENM2, TENT4A, TESK2, TIGD3, TJP2, TMEM130, TMEM132B, TMEM135, TMEM178B, TMEM266, TNIK, TNR, TNS1, TOP2A, TOX, TPST2, TRAPPC6A, TRAPPC9, TRDMT1, TRHDE, TRIM2, TRIM9, TRPC7, TRPS1, TRRAP, TSPAN9, TTC28, TTLL11, TWF1, UBAC2, UBE2R2, UBP1, UGGT1, ULK4, USP22, USP32, USP44, USP9X, UST, VAV2, VCL, VIPR2, VPS13A, VTI1A, WAPL, WDCP, WDR6, WDR82, WSCD2, WWOX, XKR4, XYLT1, YWHAH, YY1, ZBTB10, ZBTB2, ZBTB20, ZC2HC1B, ZC3H11A, ZC3H12A, ZDHHC14, ZFHX3, ZFHX4, ZFYVE9, ZMIZ1, ZNF385D, ZNF462, ZNF516, ZNF536, ZNF652, ZNF770
Column: EMS174270-supplement-Table_S5.xlsx-Table_S5B-Unnamed_7
Caption: rearranged through dozens of inversions interspersed with short deletions and interchromosomal translocations (Figure 5A, **Tables S5**)

Genes (547): AAK1, ABCA12, ABCA7, ABHD13, ABR, ACAD10, ACBD3, ACVR2A, ADAM10, ADAM22, ADCK5, ADCY7, ADGRA3, ADGRB3, ADGRL2, ADGRL3, AFG2A, AGAP1, AGL, AGPS, AJAP1, ALKBH7, ANAPC4, ANK1, ANK2, ANKS1B, ANO3, ANXA2, AOAH, AOPEP, APH1B, ARAP3, ARCN1, ARHGAP23, ARHGAP26, ARHGEF3, ARID1B, ARID4A, ARMC8, ARPC2, ARRDC2, ASB9, ASCC2, ASTN2, ASXL2, ATF6, ATG2B, ATG7, ATP6V1B2, B3GNT3, B9D1, BAHCC1, BARX2, BCKDHB, BIN3, BNC2, BOD1L1, BRINP3, BRIP1, BSN, BTRC, BUB3, C2CD5, C3orf49, CA14, CABLES1, CACNA2D3, CACNB2, CACNG2, CACNG4, CALY, CAMK2A, CAPZB, CCDC126, CCDC149, CCDC191, CCDC50, CCDC91, CD247, CDC14A, CDH10, CDH26, CDH4, CDK13, CDK14, CDK19, CELF4, CEP112, CERKL, CFAP77, CFTR, CHD5, CHD7, CIT, CLPP, CLTC, CMC2, CMTR1, CNTN4, CNTNAP2, COL5A2, COMMD10, COP1, COPE, CPED1, CPNE2, CPNE5, CREBBP, CRHR2, CRTC1, CRY1, CRYL1, CSMD1, CSMD3, CSPP1, CTNND2, CUL1, CUL3, CUX1, CUX2, CWC27, DAB1, DAB2IP, DACH1, DAD1, DCC, DCLK2, DCUN1D1, DDAH1, DDR2, DDX46, DENND6A, DIAPH3, DIDO1, DIP2C, DLG2, DLGAP2, DLST, DMD, DMGDH, DNAH9, DNAI3, DNAJC13, DNASE1L3, DNER, DNM1, DOCK10, DOCK2, DOCK5, DOK6, DOP1A, DPP6, DPYD, DTNBP1, DYNC2LI1, DYRK1A, EDIL3, EFNA5, EGFR, EGR1, EIF2AK3, ELK3, ELOVL1, ELP4, ENAH, ENOX1, EPB41L3, EPB41L5, EPHA4, EPHA6, EPHB1, EPHB2, ERBB4, ERC2, ERG, ESR1, ESRRG, EXOC3L2, EXT2, EYA4, EZH2, F5, FABP5, FADS6, FAP, FAT3, FBRS, FBXL17, FBXL20, FBXO21, FBXO30, FBXO36, FER1L6, FGF14, FGGY, FHIT, FHOD3, FILIP1, FMN2, FOXN3, FREM2, FRMD4B, FRS3, FSTL5, FXR1, G3BP1, GAB1, GABRA2, GALK2, GALNS, GALNT10, GAPVD1, GCH1, GGNBP2, GK5, GLP2R, GMDS, GNAQ, GOLGA4, GPC1, GPR6, GPSM1, GRB10, GRIK2, GRIN2A, GRIP1, GRK4, GRM5, GRM7, GSE1, HACL2, HCN4, HEPHL1, HEXB, HEXD, HIP1R, HIVEP1, HMCN1, HMGCLL1, HMOX1, HOMER1, HPCAL4, HTR7, IER5, INTS12, INVS, IPO8, IRF2, ISYNA1, ITFG1, ITPKB, JAKMIP3, JAZF1, KANSL1L, KCNC4, KCND2, KHDRBS1, KHSRP, KIAA0825, KIAA1217, KIF17, KIF20B, KIRREL3, KLHL1, KLHL29, L1CAM, L3MBTL4, LATS2, LDLRAD3, LGALS1, LGI2, LIFR, LIN28A, LIPH, LRCH1, LRP1B, LRRC1, LRRC42, LRRC8C, LZTR1, MAGI1, MAGI2, MAML2, MAN2C1, MAOA, MAP3K21, MAPK14, MAPKBP1, MAS1, MAST3, MDH1B, MEGF11, MID1, MINDY4, MLLT1, MMP16, MPV17L2, MREG, MTMR12, MTMR4, MTOR, MYH10, MYO18B, NAA50, NAB2, NALF1, NBEA, NCAM1, NCAPG, NCKAP1, NCKAP5, NCOA2, NDRG3, NDUFA1, NDUFAF6, NEGR1, NEK6, NEURL1B, NF2, NFIA, NFIB, NGFR, NIPBL, NKAIN2, NKAIN3, NKD1, NKX2-4, NOL10, NOS1, NOX3, NPAS2, NPAS3, NPHP4, NRIP1, NSD3, NSUN7, NTAQ1, NTM, NUDCD3, OCA2, OSBPL1A, OTUD4, OXR1, PACRG, PAG1, PANX1, PAPPA2, PCCA, PCDH15, PCID2, PCK2, PDE10A, PDE9A, PDHX, PDSS2, PDXK, PDZRN3, PEAR1, PGAP2, PHOSPHO1, PIAS1, PIAS4, PIGL, PIK3C3, PKNOX1, PLCB1, PLCG2, PLCH2, PLD5, PLEKHA2, PLXDC2, PLXNA4, PMEPA1, PNISR, PNPLA6, POGLUT2, POGZ, PPARGC1A, PPFIA4, PPIL6, PPM1H, PPP1R16A, PPP2R1B, PPP2R5C, PPP3CC, PPP6C, PREX2, PRKAG2, PRKCA, PRKD3, PRKX, PSD2, PSMD14, PSMD5, PTCD3, PTPRD, PTPRQ, PUM1, RAB12, RABL6, RAD21, RALA, RALGAPA2, RALGPS1, RASA1, RASAL2, RASAL3, RBFOX1, RBM20, RBM47, RBMS1, RBPJ, RCBTB1, REPS2, RERE, RFX2, RFX6, RHPN2, RIMS1, RIMS2, RIPK1, RIT2, RPN2, RPTOR, RRAGC, RSF1, RSPO2, RSPRY1, RXRA, RYR2, SAMD8, SCAMP1, SCRG1, SEL1L3, SEMA6A, SEMA7A, SF3B6, SGCD, SH2D3A, SH3D19, SH3KBP1, SH3RF1, SH3RF3, SHC4, SHISA6, SIL1, SIM1, SIPA1L2, SLC23A2, SLC24A4, SLC25A20, SLC44A3, SLC4A10, SLC6A6, SLC9A7, SMAD3, SMAD5, SMARCAD1, SMC4, SMOC2, SMYD2, SND1, SNTB1, SNTG1, SNTG2, SNX18, SNX29, SORBS1, SPOCK3, SRP14, SRRD, SRSF4, STAM2, STARD13, STK3, STK38L, STK39, STMN2, STX17, STX8, SUGCT, SUGP1, SUPT3H, SYT14, TAB2, TAF4B, TAOK3, TBCD, TBL1XR1, TCF7L2, TECPR1, TECRL, TENM3, TENM4, TENT4A, TESK2, TIGD3, TMEM106B, TMEM135, TMEM178B, TMEM266, TNIK, TNR, TNRC18, TNS1, TOP2A, TOX, TPST2, TRAPPC6A, TRDMT1, TRIM2, TRPC7, TRPS1, TTC28, TTF2, TTLL11, TWF1, UBAC2, UBE2A, UGGT1, USP10, USP44, UST, UTS2R, VAV2, VCL, VPS13A, VTI1A, WAPL, XKR4, YWHAH, YY1, ZBTB10, ZBTB2, ZBTB20, ZBTB24, ZBTB3, ZC3H12A, ZDHHC14, ZFHX3, ZFHX4, ZFYVE9, ZMIZ1, ZNF462, ZNF516, ZNF536, ZNF770
Column: EMS174270-supplement-Table_S5.xlsx-Table_S5B-Unnamed_11
Caption: rearranged through dozens of inversions interspersed with short deletions and interchromosomal translocations (Figure 5A, **Tables S5**)

Genes (643): ABCA7, ABLIM1, ABR, ACAD10, ACAT1, ACBD3, ACSS3, ACVR2A, ADAM10, ADAM22, ADAM9, ADARB1, ADCY7, ADGRB1, ADGRL2, ADGRL3, ADORA1, AGAP1, AIFM3, AIG1, AJAP1, AKAP13, ALG9, ALKBH7, ANGPTL4, ANK1, ANK2, ANKRD17, ANO3, ANXA2, AOAH, AOPEP, APBB2, ARCN1, ARHGAP15, ARHGAP18, ARHGAP23, ARHGAP39, ARHGEF3, ARHGEF4, ARID1B, ARID4A, ARMC8, ARVCF, ASB9, ASCC2, ASTN2, ASXL2, ATF6, ATG7, ATP10A, ATP10B, ATP6V1B2, ATP6V1H, ATP8B4, ATRNL1, ATRX, ATXN1, AUTS2, B9D1, BAHCC1, BARX2, BAZ2B, BCKDHB, BIN3, BLOC1S6, BRINP3, BRIP1, BTRC, BUB3, C2CD5, CABLES1, CACNA2D3, CACNG2, CACNG4, CADM2, CAMK2A, CAPN9, CAPRIN2, CAPZB, CASTOR1, CATSPER4, CCDC126, CCDC191, CCDC33, CCDC40, CCDC82, CCDC91, CD151, CD247, CD99, CDC14A, CDH26, CDH4, CDH7, CDK13, CDK14, CDK19, CDX1, CELF4, CENPN, CEP112, CFAP47, CFAP77, CFAP99, CFTR, CHD5, CHD7, CHN2, CHRM3, CIT, CLDN16, CLPP, CLTC, CMKLR1, CMTM8, CMTR1, CNBD1, CNOT2, CNTLN, CNTN4, CNTNAP2, COL4A1, COL4A2, COMMD10, COP1, CPEB2, CPED1, CPLANE1, CPNE2, CPNE5, CRACR2A, CRY1, CSMD3, CSPG4, CTNNA3, CTNND2, CUL3, CUL4B, CUX1, DAB1, DAB2IP, DACH1, DAD1, DCAF11, DCC, DCLK2, DCT, DCTN4, DCUN1D1, DDAH1, DDR1, DDR2, DDX28, DDX46, DEGS2, DHX15, DHX30, DIAPH2, DIAPH3, DIDO1, DIP2C, DIPK2A, DLC1, DLG2, DLGAP1, DLGAP2, DLST, DMD, DNAAF6, DNAH11, DNAI1, DNAI3, DNER, DNM1, DOCK2, DOCK5, DPH6, DPP6, DPYD, DPYSL4, DST, DUSP9, DYNC2LI1, DYRK1A, EDA2R, ELOVL1, ELP4, ENAH, ENOX1, ENPP2, ENTR1, EPB41L1, EPB41L4B, EPB41L5, EPHA4, EPHA6, EPHB2, ERBB4, ERC2, ESR1, ESRRG, EVPL, EXT1, EXT2, EYA4, EZH2, F5, FAT3, FBXL20, FBXL3, FBXO30, FBXO36, FBXW11, FER1L6, FGD4, FGF14, FGF2, FHIT, FILIP1, FLOT1, FMN2, FOXN3, FOXP1, FREM2, FRMD4B, FRMD8, FRMPD2, FRS3, FRYL, FSTL5, FUT9, FXR1, G3BP1, GAB1, GABRA2, GALK2, GALNS, GALNT10, GAPVD1, GCH1, GGNBP2, GMDS, GNA13, GNB1, GNB1L, GPC1, GPC6, GPLD1, GRAMD1B, GRIA1, GRID2, GRIK2, GRIN2B, GRM5, GRM7, GSE1, GSTO1, HCN4, HECW1, HECW2, HES2, HES6, HEXB, HHAT, HIP1R, HIPK3, HIVEP1, HIVEP2, HLF, HMCN1, HMG20A, HMGCLL1, HS6ST3, HSD17B12, HTR7, HUWE1, IER5, IFT22, IFT52, IGFLR1, INPP5E, INTS12, IPO11, IQCH, IQCM, ITFG1, ITPKB, ITPR2, ITPR3, KANSL1L, KATNIP, KCNAB2, KCNC4, KCND2, KCNIP4, KCNMB4, KCNN1, KCNQ1, KCNQ5, KHDRBS1, KHSRP, KIAA0825, KIAA1217, KIF17, KIF20B, KIRREL3, KLHL1, KSR1, L1CAM, LAMA2, LAMB4, LARP4B, LATS2, LCORL, LEKR1, LIFR, LIMK2, LIN28A, LIPH, LNX1, LRCH1, LRIT1, LRP1B, LRRC42, LRRC71, LRRC8C, LRRFIP2, LRRIQ1, LVRN, LYPD6B, LZTR1, MACROD2, MAGI1, MAGI2, MAGI3, MAML2, MAMLD1, MAPK14, MARCHF1, MAST3, MAST4, MATR3, MDH1B, MED1, MEGF6, MEP1A, METTL27, MFAP3L, MGAT5B, MGMT, MICALL2, MIPEP, MIPOL1, MLLT1, MMP16, MMS22L, MREG, MSI2, MSRB3, MTMR12, MTMR3, MTOR, MYH10, MYL6B, MYO18A, MYO5A, NAA50, NALF1, NBEA, NBEAL2, NCKAP1, NDRG3, NDST4, NEDD4L, NEGR1, NEK1, NEK6, NEURL1B, NFIA, NFIB, NHSL2, NIBAN3, NIPBL, NKAIN3, NKD1, NKX2-4, NLGN1, NME8, NOD1, NOL10, NOS1, NPAS2, NPAS3, NPFF, NR5A1, NTN1, NTRK2, NUDT8, OCA2, OLFM3, OPHN1, OSBP2, OSBPL1A, OSTN, OTUD4, OXR1, PANX1, PAPPA2, PCCA, PCDH9, PCID2, PDE10A, PDE1A, PDE9A, PDHX, PDXK, PHF2, PHOSPHO1, PI4KA, PIAS1, PIGL, PIK3C3, PIP5KL1, PITPNB, PKNOX1, PLCB1, PLCH2, PLD5, PLXDC2, PLXNA4, PLXNB3, PMEPA1, PNISR, PNPO, POGZ, POLA1, POLR1C, POLR2L, PPA1, PPM1H, PPP1R14C, PPP2R3A, PPP3CC, PRDM2, PRKCA, PRKD3, PRKG1, PRKN, PRKX, PSMD14, PSMD5, PTCD3, PTPRG, PTPRN2, PTPRQ, PUM1, QTGAL, QTMAN, R3HDM2, RAB12, RABL6, RAD21, RALGPS1, RAPGEF5, RASA1, RASA4B, RASAL2, RASAL3, RASGEF1A, RASSF4, RBFOX1, RBFOX2, RBFOX3, RBM47, RBMS1, RBPJ, RHPN2, RIMS1, RIMS2, RIT2, RNF113A, RNF139, RNF14, ROBO1, RPL22, RPRD2, RPTOR, RSF1, RSPRY1, RXRA, RYR2, SAMD3, SAR1A, SBF2, SCN10A, SCN11A, SCRG1, SDK1, SECISBP2L, SEMA6A, SEMA7A, SEPTIN4, SERINC5, SETD1B, SFI1, SGCD, SGCE, SH2D3A, SH2D4A, SH3D19, SH3RF1, SHANK2, SHISA6, SHOC2, SIK2, SIL1, SIPA1L2, SLC24A4, SLC25A20, SLC28A3, SLC39A11, SLC4A10, SLC5A1, SLC5A8, SLC6A6, SLC9A7, SLC9C1, SLMAP, SMARCAD1, SMC4, SMOC2, SMYD2, SMYD4, SND1, SNTG2, SNX18, SNX29, SOD1, SORBS1, SORCS3, SPAG16, SPECC1, SPOCK3, SPTA1, SRRD, SRRM4, ST7, STAB2, STAM, STARD13, STK3, STK38L, STK39, STPG2, STX17, STX8, SUCLA2, SUDS3, SUGP1, SUPT3H, SYT14, TAB2, TAF4B, TARBP1, TCF7L2, TCN2, TDRD15, TECRL, TENM2, TENT4A, TERT, TET2, TIE1, TIGD3, TIMP2, TJP2, TLCD3A, TLN2, TMEM106B, TMEM132B, TMEM135, TMEM178B, TMEM266, TNFRSF19, TNIK, TNR, TNS1, TOP2A, TPST2, TRAK1, TRAPPC9, TRHDE, TRIM2, TRIM9, TRPC4, TRPC7, TRPS1, TSPAN16, TSPAN18, TSPAN9, TTC28, TTLL11, TULP4, TWF1, TYRP1, UBE2L3, UBR1, UGGT1, ULK4, UNC5C, USP32, USP44, USP9X, UVRAG, VAT1, VAV2, VCL, VIPR2, VPS13A, VTI1A, WAPL, WDCP, WDR82, WNT5A, XKR4, XPO4, YWHAH, ZBTB2, ZBTB20, ZC2HC1B, ZC3H11A, ZDHHC14, ZFHX3, ZFPM2, ZFYVE28, ZFYVE9, ZMIZ1, ZMYM3, ZNF462, ZNF516, ZNF536, ZNF827
Column: EMS174270-supplement-Table_S5.xlsx-Table_S5B-Unnamed_21
Caption: rearranged through dozens of inversions interspersed with short deletions and interchromosomal translocations (Figure 5A, **Tables S5**)

Genes (545): ABCA7, ABLIM1, ABR, ACAD10, ACAT1, ACBD3, ACSS3, ACVR2A, ADAM10, ADAM22, ADAM9, ADARB1, ADCY7, ADGRL2, ADGRL3, AGAP1, AGPAT4, AJAP1, ALKBH7, ANK2, ANKRD17, ANO3, ANXA2, AOAH, AOPEP, AP2M1, ARCN1, ARHGAP15, ARHGAP18, ARHGAP23, ARHGEF3, ARID1B, ARID4A, ARMC8, ARRDC2, ARVCF, ASB9, ASCC2, ASTN2, ASXL2, ATF6, ATG7, ATP10B, ATP6V1B2, ATP6V1H, ATP8B4, ATRNL1, ATXN1, B9D1, BAHCC1, BARX2, BAZ2B, BCKDHB, BCORL1, BOD1L1, BRINP3, BRIP1, BTRC, BUB3, C2CD5, CABLES1, CACNA2D3, CACNG2, CACNG4, CALD1, CAMK2A, CAPN9, CAPZB, CATSPER4, CCDC126, CCDC191, CCDC91, CD247, CDC14A, CDH26, CDH4, CDK13, CDK14, CDK19, CDX1, CELF4, CEP112, CFAP77, CFTR, CHD5, CHD7, CIT, CLDN16, CLPP, CLTC, CMC2, CMKLR1, CMTM8, CMTR1, CNTN4, CNTN6, CNTNAP2, COL4A1, COL4A2, COMMD10, CPEB2, CPED1, CPLANE1, CPNE2, CPNE5, CRACR2A, CRY1, CSMD3, CSPG4, CTNND2, CUL3, CUX1, CYGB, DAB1, DAB2IP, DACH1, DAD1, DCC, DCT, DCTN4, DCUN1D1, DDAH1, DDR1, DDR2, DDX46, DEGS2, DHX15, DHX30, DIAPH3, DIDO1, DIP2C, DIPK2A, DLG2, DLGAP2, DLST, DMD, DNAH11, DNAI1, DNAI3, DNER, DNM1, DOCK2, DOCK5, DPP6, DPYD, DUS2, DUSP9, DYNC2LI1, DYRK1A, EGR3, ELOVL1, ELP4, ENAH, ENOX1, EPB41L5, EPHA4, EPHA6, EPHB2, ERBB4, ERC2, ESR1, ESRRG, EXT1, EXT2, EYA4, EZH2, F5, FAM124B, FAT3, FBXL20, FBXL3, FBXO21, FBXO30, FBXO36, FBXW11, FER1L6, FGD4, FGF14, FGF2, FHIT, FILIP1, FLOT1, FMN2, FOXN3, FREM2, FRS3, FRYL, FSTL5, FXR1, G3BP1, GAB1, GABRA2, GALK2, GALNS, GALNT10, GAPVD1, GCH1, GGNBP2, GIPR, GMDS, GNAQ, GNB1, GPC1, GPC6, GPLD1, GPR156, GRIA1, GRIK2, GRK4, GRM5, GRM7, GSE1, HCN4, HECW1, HECW2, HEXB, HHAT, HIP1R, HIPK3, HIVEP1, HLF, HMCN1, HMG20A, HMGCLL1, HNRNPA3, HSD17B12, HTR7, HUWE1, IER5, INPP5E, IQCH, ITFG1, ITPKB, ITPR2, ITPR3, JAKMIP3, KANSL1L, KATNIP, KCNC4, KCND2, KCNIP4, KCNQ5, KHDRBS1, KHSRP, KIAA0825, KIAA1217, KIF17, KIF20B, KIRREL3, KLHL1, L1CAM, LAMA2, LAMB4, LATS2, LCORL, LGALS1, LIFR, LIMK2, LIN28A, LIPH, LNX1, LRCH1, LRP1B, LRRC42, LRRC8C, LZTR1, MAGI1, MAGI2, MAGI3, MAML2, MAPK14, MARCHF1, MAS1, MAST3, MDH1B, MED1, MEGF11, METTL27, MFAP3L, MGAT5B, MIPEP, MLLT1, MMP16, MMS22L, MREG, MSI2, MSRB3, MTMR12, MTMR3, MTMR4, MTOR, MYH10, MYO5A, NAA50, NALF1, NBEA, NCAPG, NCKAP1, NDRG3, NDUFA1, NDUFAF6, NEDD4L, NEGR1, NEK1, NEK6, NEURL1B, NFIA, NFIB, NIPBL, NKAIN2, NKD1, NKX2-4, NOL10, NOS1, NPAS2, NPAS3, NR5A1, NRG2, NSUN7, NTM, NTN1, NTRK2, OCA2, OPHN1, OR4D6, OSBPL1A, OSTN, OTUD4, OXR1, PANX1, PAPPA2, PCCA, PCDH9, PCID2, PCK2, PCMT1, PDE10A, PDE9A, PDHX, PDXK, PEAR1, PHOSPHO1, PI4KA, PIAS1, PIAS4, PIGL, PIK3C3, PITPNB, PKNOX1, PLCB1, PLD5, PLOD3, PLXDC2, PLXNA4, PLXNB3, PMEPA1, PNISR, PNPLA6, PNPO, POGLUT2, POGZ, POLA1, POLR1C, POU6F2, PPA1, PPFIA4, PPM1H, PPP1R14C, PPP2R3A, PPP3CC, PRDM2, PRICKLE2, PRKCA, PRKD3, PRKG1, PRKX, PSMD14, PSMD5, PTCD3, PTPRD, PTPRG, PTPRQ, PUM1, QTGAL, QTMAN, RAB12, RABL6, RAD21, RALGPS1, RAPGEF5, RASA1, RASAL2, RASAL3, RASSF4, RBFOX1, RBFOX2, RBFOX3, RBM47, RBMS1, RBPJ, RHPN2, RIMS1, RIMS2, RIPK1, RIT2, RNF139, RPRD2, RPTOR, RSF1, RSPO2, RSPRY1, RXRA, RYR2, SAR1A, SCN10A, SCN11A, SCRG1, SEC61G, SECISBP2L, SEMA6A, SEMA7A, SGCD, SGCE, SH2D3A, SH2D4A, SH3D19, SH3RF1, SHANK2, SHISA6, SHOC2, SIK2, SIM1, SIPA1L2, SLC24A4, SLC25A20, SLC28A3, SLC39A11, SLC4A10, SLC6A6, SLC9A7, SLC9C1, SLMAP, SMARCAD1, SMC4, SMOC2, SMYD2, SMYD4, SND1, SNTG2, SNX18, SNX29, SORBS1, SORCS3, SPOCK3, SRP14, SRRD, STAB2, STAM, STARD13, STK3, STK38L, STK39, STX17, STX8, SUCLA2, SUDS3, SUGP1, SULT2B1, SUPT3H, SYT14, TAB2, TAF4B, TARBP1, TBCD, TCF7L2, TDRD15, TECRL, TENM3, TENM4, TENT4A, TET2, TIE1, TIGD3, TIMP2, TLCD3A, TLN2, TMEM106B, TMEM135, TMEM178B, TMEM266, TMEM74, TNFRSF19, TNIK, TNR, TNRC18, TNS1, TOP2A, TPST2, TRAK1, TRAPPC6A, TRIM2, TRPC4, TRPC7, TRPS1, TSPAN18, TTC28, TTF2, TTLL11, TULP4, TWF1, TYRP1, UBE2A, UBR1, UGGT1, UNC5C, USP44, UTS2R, UVRAG, VAT1, VAV2, VCL, VEZF1, VPS13A, VTI1A, WAPL, WNT5A, XKR4, XPO4, YWHAH, ZBTB20, ZBTB3, ZBTB39, ZC2HC1A, ZDHHC14, ZFHX3, ZFPM2, ZFYVE28, ZFYVE9, ZMIZ1, ZMYM3, ZNF462, ZNF516, ZNF536, ZNF770, ZNF827
Column: EMS174270-supplement-Table_S5.xlsx-Table_S5B-Unnamed_25
Caption: rearranged through dozens of inversions interspersed with short deletions and interchromosomal translocations (Figure 5A, **Tables S5**)

Genes (189): ACAP1, ACTR3B, ADAMTS6, ADAMTSL3, ADGRB3, AFF1, AKAP12, AKT1, ANAPC1, ANAPC13, ANKS1A, ARHGAP35, ARID4B, ARL15, ATM, ATP6V1E1, BARD1, BCL10, BCL11B, BLTP3A, CA6, CACNA2D1, CALCRL, CAMTA1, CATSPERD, CCDC178, CDC7, CHCHD6, CNST, CNTN5, CORO2B, CPQ, CRACR2A, CREB5, CROCC, CROCC2, CRY2, CSPG4, CTNNA3, CTNND2, DHX35, DMD, DMTF1, DPYD, DYM, E2F1, EFCAB8, EFNA2, EFNA5, EGFR, ELAVL4, ELFN1, ELMO1, ENOX1, ESF1, ETS1, ETV1, EXOC4, FAF1, FAM20C, FBRSL1, FBXL17, FBXW4, FGGY, FLRT2, FRMD7, GAB2, GALNT18, GAS2, GBA2, GLI2, GPHN, GPR39, GRM4, GRM7, GRM8, GRSF1, GSE1, HCN1, HRH1, IGFBP2, INSM1, IQCE, ITPR3, JADE3, JUN, KCNQ1, KDM6A, KMT2D, LAMA4, LAT2, LHPP, LIG1, MAML2, MAP3K3, MARCO, MDGA2, METRNL, MKNK2, MLLT10, MLN, MLXIP, MPDZ, MTREX, MUC6, MYCBP, NAIF1, NAV2, NEGR1, NLGN1, NLRC3, NOM1, NTNG1, ODF2L, OLFML2B, OPCML, OPN3, OXCT1, OXTR, PCDH15, PCSK2, PDCD4, PDLIM4, PEBP4, PHACTR1, PHF21A, PITPNM2, PLIN5, PLLP, PLPP1, PLXND1, POLM, PPIG, PPP1R9A, PRMT9, PTPN5, PUM2, PXDNL, RAPH1, RBFOX3, RNF152, RP1, SAMD11, SATB2, SCFD2, SCYL1, SEPTIN3, SGK1, SHANK2, SHCBP1L, SHISA9, SLC27A2, SLC49A3, SLC4A5, SLC67A1, SLC6A13, SNTG1, SNX24, SNX30, SOX5, SPTY2D1, SSTR3, STARD8, STK3, SVOP, TACR1, TBCD, TGFBR3, TMEM132B, TMEM259, TOR4A, TP73, TRABD2B, TRAPPC9, TRIM24, TRIO, TTYH1, VARS2, VCL, VPS13B, WDR87, XKR6, YBEY, ZBTB41, ZC3H6, ZDHHC14, ZFAT, ZNF385B, ZRANB3
Column: EMS174270-supplement-Table_S5.xlsx-Table_S5C-Unnamed_7
Caption: rearranged through dozens of inversions interspersed with short deletions and interchromosomal translocations (Figure 5A, **Tables S5**)

Genes (153): ACAP1, ADAMTS6, ADGRB3, ADGRL2, AFF1, AKT1, ANAPC1, ANAPC13, ANKS1A, ARHGAP35, ARID4B, ARL15, ATM, ATP6V1E1, BARD1, BCL11B, BEND5, BLTP3A, CACNA2D1, CALCRL, CDC7, CDH12, CEMIP, CNST, CORO2B, CPQ, CRACR2A, CREB5, CROCC, CRY2, CSPG4, CSTPP1, CTNND2, CYP27A1, DHX35, DMD, DPYD, DYM, E2F1, EFNA2, EFNA5, EGFR, ELAVL4, ELFN1, ENOX1, ESF1, ETS1, ETV1, EXOC4, FAF1, FAM107B, FBXL17, FBXW4, FGGY, GAB2, GALNT18, GAS2, GBA2, GLI2, GLO1, GPHN, GPR149, GRM4, GRM7, GRM8, GRSF1, GSE1, HCN1, IGFBP2, ITPR3, JADE3, JUN, LAMA4, LHPP, MAML2, MAP3K3, MKNK2, MLLT10, MLXIP, MPDZ, MTREX, NAIF1, NEGR1, NELFB, NLRC3, NOM1, NTNG1, ODF2L, OLFML2B, OPCML, OPN3, P2RY1, PCDH15, PCSK2, PDCD4, PDLIM4, PHACTR1, PHF21A, PLLP, PLPP1, PLXND1, PPIG, PPP1R9A, PRMT9, PUM2, PXDNL, RBFOX1, RBFOX3, RBM12, RNF152, RNF26, RRAGC, SATB2, SCARA5, SCFD2, SCYL1, SGK1, SHANK2, SHCBP1L, SHISA9, SLC27A2, SLC49A3, SLC67A1, SLC6A12, SNTG1, SNX24, SNX30, SOX5, SSTR3, SSUH2, STK3, STX4, SVOP, TACR1, TBCD, TFIP11, TGFBR3, TMEM259, TRIM24, UBE2E2, VARS2, VCL, VPS13B, XKR6, YAE1, ZBTB41, ZC3H6, ZDHHC14, ZFAT, ZFHX3, ZFTA, ZNF385B, ZRANB3
Column: EMS174270-supplement-Table_S5.xlsx-Table_S5C-Unnamed_11
Caption: rearranged through dozens of inversions interspersed with short deletions and interchromosomal translocations (Figure 5A, **Tables S5**)

Genes (184): ABCA12, ACAP1, ADAMTSL3, ADCY7, ADGRB3, AFF2, AKT1, ANAPC13, ARHGAP35, ATM, ATP6V1E1, BARD1, BCL10, BCL11B, BLTP3A, CA6, CACNB2, CALCRL, CAMTA1, CAPN8, CCDC178, CCND1, CCNJL, CDC7, CEP63, CFAP69, CLYBL, CNST, CPQ, CPT1A, CRACR2A, CREB5, CROCC, CROCC2, CRY2, CSPG4, CTNNA3, CTNND2, DACH2, DMD, DPYD, EFCAB8, EFNA2, EFNA5, ELAVL4, ELFN1, ELMO1, ENOX1, ENTHD1, EPC1, ETS1, ETV1, EXOC4, EYA4, FBRSL1, FBXL17, FBXW4, FGGY, FHDC1, FLRT2, FRMD7, GAB2, GALNT18, GAS2, GLI2, GPR39, GRSF1, GSE1, GULP1, HPS5, IFFO2, IGFBP2, IL18, INSM1, INTU, ITPR3, JADE3, JUN, KDM2A, KLC2, LAMA4, LHPP, LRP11, MAML2, MAP3K3, MBNL3, MDGA2, MLN, MPDZ, MUC6, NAV2, NEGR1, NHLRC2, NLGN1, NLRC3, NOM1, NTNG1, NYAP2, OPCML, OPN3, OXCT1, PALS1, PCDH15, PCSK2, PDCD4, PDLIM4, PEBP4, PEX16, PHACTR1, PHF21A, PIAS2, PIK3R1, PITPNM2, PLEKHG5, PLGRKT, PLXNA4, PLXND1, PMS2, POLA1, POLM, PPCDC, PPP1R9A, PPP6R3, PRMT3, PRTFDC1, PTPN14, PTPRC, PTPRJ, QARS1, R3HDM1, RAPH1, RASGRP1, RASSF9, RBFOX3, RBM19, RNF13, RNF152, RP1, SCN3A, SCYL1, SEPTIN3, SERINC5, SGK1, SHANK2, SHCBP1L, SHISA9, SLC25A25, SLC27A2, SLC49A3, SLC4A5, SLC67A1, SLC6A13, SMS, SNTG1, SNX24, SNX30, SOX5, SSTR3, STARD8, STK3, SYNE1, TACR1, TAF2, TAMM41, TBCD, TMEM86A, TOR4A, TP73, TRABD, TRABD2B, TRIM24, TRIO, TTYH1, UEVLD, VARS2, VCL, VGLL4, VTI1B, WDR87, YBEY, ZC3H6, ZDHHC14, ZFAT, ZNF423
Column: EMS174270-supplement-Table_S5.xlsx-Table_S5C-Unnamed_21
Caption: rearranged through dozens of inversions interspersed with short deletions and interchromosomal translocations (Figure 5A, **Tables S5**)

Paper: PMC7614631 (part 1 of 3)
